Paper: PMC9053307
Gene lists read by software from the paper's tables and supplementary files (Rummagene). Names were converted to human gene symbols, whatever the organism studied; row order is not kept.

Column: evac053.nxml--Unnamed_1
Caption: (Compe and Egly 2012). Although Cul4, RBX1, and DDB1 are found in E. cuniculi (**table 2**)  TC-NER and GG-NER Proteins Identified in E. cuniculiProductCul4DDB1RBX1CSACSBDDB2XPCHRAD23CETN2TFIIH1TTDACCNHXPDCDK7MNAT1
Genes (10): CCNH CDK7 CETN2 DDB1 DDB2 ERCC2 GTF2H5 MNAT1 RBX1 XPC
